Paper: PMC2801886
Gene lists read by software from the paper's tables and supplementary files (Rummagene). Names were converted to human gene symbols, whatever the organism studied; row order is not kept.

Column: v1.xml-Table_I-Gene
Genes (8): ADAMTS1 BACH1 CCT8 GRIK1 JAM2 ADAMTS5 APP NCAM2
